Paper: PMC9352687
Source: Rummagene, which extracts columns of genes from supplementary tables. Genes are given as human symbols even where the study used another organism, and not in the table's order.

Column: 41467_2022_32198_MOESM5_ESM.xlsx-Suppl_Data_3-Supplementary_Data_3_Mutation_frequencies_per_CMS
Caption: was strongly correlated with MSI and the BRAF-V600E mutation (Fig. 1b and Supplementary Data **3**)  Supplementary Data 3
Genes (7): FBXW7, BRAF, PTEN, APC, CTNNB1, TP53, SMAD4

Column: 41467_2022_32198_MOESM6_ESM.xlsx-Suppl_Data_4-Supplementary_Data_4_Mutation_frequencies_PM_and_primary_CRC; 41467_2022_32198_MOESM6_ESM.xlsx-Suppl_Data_4-Unnamed_5
Caption: BRAF-V600E mutation (Fig. 1b and Supplementary Data 3). The remaining MSI samples (n = **4**)  Supplementary Data 4
Genes (9): FBXW7, KRAS, CTNNB1, TP53, APC, PTEN, BRAF, SMAD4, NRAS

Column: 41467_2022_32198_MOESM7_ESM.xlsx-Suppl_Data_5-Unnamed_2
Caption: peritoneal lesions in vivo, and cell lines that are not (Fig. 2c, Supplementary Data **5**)  Supplementary Data 5
Genes (1473): MLXIP, SLC2A6, SMIM14, ISG15, LRP11, SYDE1, SPAG5, SNF8, JMJD6, FTSJ3, ANKS4B, PIAS4, TMPRSS4, FBXO2, PRPF31, RBPJ, TFPT, RNASE4, GABRA3, MYH10, HEG1, BEX3, TM9SF1, SNX13, SOX4, NARF, GTF3C1, LRFN1, CALR, COBLL1, LINS1, XK, WDR46, PCDHB5, CDH2, TRAM2, PRMT7, FBXO34, MAGEA4, ERN1, PIGG, ALDH2, CRYBG3, BCAS4, LPAR1, BRI3BP, TRIM10, LRATD2, MAPRE3, SPATA13, AGPAT1, MYL9, SAMD5, SWI5, FOXG1, FPR1, PEX13, CDS2, PAOX, FAAP20, HKDC1, ARFGEF2, POPDC3, HNF1A, LHFPL6, PSMG2, SMIM22, ZNF503, ABI1, PXDN, C5, CERS6, LZTR1, MYO7B, DOCK1, TSPAN9, PDIK1L, NFIA, ZNF570, FASTKD5, FEN1, STARD3, UFL1, XRN2, TTLL7, AP1M1, RFLNB, ARSK, LRATD1, CYP4F3, SPDYE2, LIX1, EPS8, SMIM10, VPS18, DENND4A, APOBEC1, FKRP, DOP1A, SLC40A1, SPP1, MID1IP1, PAX3, CCDC167, SMURF2, GNPNAT1, PHF23, DMAC2, MICU1, NRG1, PSMB3, JAGN1, ANKRD40CL, ABHD17C, EMSY, TRIM56, QTMAN, CTRC, FHOD1, EIF4G1, PCDHB11, FADD, P3H1, ATP8A1, RNF128, NECAP1, CHMP4C, ERI3, DDA1, GUCY2C, PDCD4, YAE1, GABBR2, ZBTB17, ZNF17, GLB1L, OAZ2, PRR15, INTS9, TFIP11, FMO5, COPG2, HYCC1, SSTR1, CCPG1, SORD, MOGAT3, OPLAH, TSPAN8, BANP, ZNRF2, WDR6, TWF2, GPR160, SLC3A1, CAV1, GTSE1, ZSWIM7, CHD1L, TTC22, MSN, PCDH7, CLDN18, ARHGAP11B, HIPK3, TOR1A, SPARC, VCPIP1, CEP83, USH1C, FBXO7, RPGR, PANX1, SELENBP1, ZSCAN9, MYO5B, TIMP4, KRCC1, COG5, MALL, AVL9, MMP12, SLC25A45, GCNT2, TWF1, LAMTOR1, HPGD, PLOD1, SLC1A3, HNRNPD, ZNF429, PIP5K1B, USP45, COL6A2, FERMT2, SGTA, NDUFB4, PLIN3, TNNT1, MRGPRF, SLC35A3, ELL3, ZNF711, PLEKHG6, ABCC6, FBXW10B, ASS1, TUBB, TLCD2, FBXO27, ATP9B, DDB1, NAA16, ANKLE1, SAP30BP, MCM3AP, PROSER1, HBE1, EGF, MED19, ZNF875, FADS3, PARP1, PPIP5K1, VIPR1, TNFRSF13C, GSKIP, TDRP, TMEM187, ZNF277, SMIM2, RPS6KL1, SMIM24, METTL25B, F7, FOXF2, SCRN1, DCPS, CYBRD1, TRMT13, NUP62CL, IFT172, MPZL3, TMEM87A, MCRIP1, SCRN2, PPP1R36, GET3, PHLDB3, FBP1, SYNGR1, PIK3R1, VCAN, SDHAF4, TEAD2, PABPC4L, BMP1, KRIT1, GOSR2, ZMIZ2, RFXANK, UBE2Z, B9D2, TMEM138, ZNF485, TNIP2, ZBED3, CIBAR1, EIF3L, FBLN1, LEFTY1, INPP5A, ABI3BP, MPP4, ADA, INTS4, NAMPT, ODAD2, TIMP2, KLHDC7B, PTN, MOB3C, PPP2R5D, CEMIP, SLC35F3, THRAP3, KIRREL1, ANXA4, ZMYM5, PWWP2A, OPA1, ERAL1, GMCL1, SCPEP1, DENND2A, ERC1, FAM135A, GDF15, PGBD1, STRADA, FRK, PANK2, CHRM3, RUNX2, MSRB3, TEKTL1, TTC7B, COMMD9, PHTF2, NME9, TTC39B, TRIP12, PPP4R3B, MRPS35, ANKRD46, HOXA10, CCL2, SLC67A2, AHDC1, ACSL5, TRIM15, IDNK, PPP3CB, DKK4, PSMB8, RAPGEF6, ARID4A, COL8A1, RNFT2, CSF1, ZC3H6, TMTC2, ELAC2, AGTRAP, ZNF579, EXOC1, GATB, SRRM1, CLDN2, HOXA13, NLRP1, PTPRS, RNF4, TM6SF1, MEA1, IL18, IRF6, CILK1, KPNA6, FKBP11, LCAT, TSNAXIP1, STXBP5, AKT1S1, LYRM7, STK36, NUP93, GFPT1, MANSC1, WDR93, FBLN5, JARID2, TC2N, RBPMS2, PEX14, ECI2, MYZAP, BTNL8, CBL, GORAB, KCNU1, HSD17B4, ZNF45, PSMD4, CDHR1, YPEL1, SNRPC, PSMC5, GREB1, AGR2, NCR3LG1, XBP1, TENM3, RUFY2, OTULINL, CDH17, NUP98, FGFR1, TAF8, SERPINB1, ZNF202, RNF26, LHX2, PIGA, CHST2, ACSM3, FXYD6, REPS2, GNG5, ZNF771, HLA-DPB1, PLSCR1, HOXC13, DYNC1LI2, LMO7, MLH3, GAS2L1, AXL, PPFIBP2, MYO15A, CA3, LUM, PRSS3, MYL6B, CYBB, KHK, TP53BP1, DAXX, UBL7, IFNGR1, DOCK11, TMEM168, SAE1, RBFOX2, TMEM39B, CCNE1, TUBB6, OXA1L, LOXL2, GUCA2A, DBN1, DPCD, ZCCHC3, LINGO1, ST13, AMACR, ELF3, GATAD1, PJA1, WDR26, PROS1, VPS50, URB1, LUZP1, PRKACB, STAT2, POLR3H, VILL, MYO15B, MTUS1, ARL3, PSMD1, VASH2, CCDC102A, GNAI2, SARS2, SDC2, FABP1, CRYL1, SH2D2A, VEZT, CHRNB1, MBLAC2, MGA, MAP3K5, SCYL3, ARMC2, ACBD5, PDSS1, RSBN1L, SIRPA, ANKRD22, TAB1, FBXO17, ZNF92, ASB14, TMED6, ISG20, IL1R1, SEMA4C, FRAT2, ZC3HC1, PLEKHS1, BDNF, APEX1, RAD51C, USP12, PPP1R1B, CLDN12, SYNDIG1, PRELID2, ANGPTL6, SARDH, GJC1, HNF4G, TBCD, MEN1, CDX2, ABITRAM, TRAPPC1, ALPK1, EHD2, SLC30A3, LAMA3, RNF25, GSDME, ENO1, POU2AF3, PLEKHF1, NADK2, ZNF365, ENTPD5, ASH1L, MIOS, LAPTM4B, TOX3, TIMMDC1, MYRIP, PIMREG, PLEKHG1, ZW10, SERPINH1, HDGFL2, PFAS, UBE4B, ZNF346, PANK4, MRC2, MPC2, PIWIL1, SCML1, PNMA2, ING3, LCOR, RALBP1, MRPS6, PEF1, ETNK2, ZNF480, SMARCA1, MRPL14, SENP5, AMIGO1, FGD4, TTC39A, EBF4, PRR15L, PTCHD4, DAAM1, BPIFA3, SH3BGRL2, EMP3, FOXP4, USP3, FAM162B, LZTS1, TMEM200B, KIF20A, C3, TDRD7, C10orf143, NFYB, TWSG1, DIPK1B, FSCN1, CNPY4, LY75, TTC13, AP2S1, SH3RF2, PAX7, MAPK12, ILF2, POLR2G, ZNF501, KCNE3, AP1M2, PLCH1, SLC31A2, GTF2H5, HMGN1, JPH1, MRPL28, COL12A1, AKAP11, MAP7, ZNF862, KPNA2, BDH1, TEX10, CHCHD5, LRRC66, EYS, LRPAP1, POLDIP3, BOD1L1, SPIRE2, EHMT2, DYRK2, FN1, CAP2, CYB5R3, LOC728392, AIDA, PSMD11, MUC20, COL17A1, RPUSD4, LMTK2, SEMA7A, CHST11, MRPL40, PSMD6, FSD1, TRPV2, SAR1A, WDR83OS, PARD3B, LUC7L2, B3GNT8, SLAMF6, SYBU, ZNF613, GANAB, PPP4C, MAP4K4, ZNF569, PWP2, CPM, RPP30, PLS1, SELE, DENND1B, PPP2R1A, RPIA, DIAPH2, LURAP1L, NTN4, RBM41, SLCO1B3, HMGN3, SLC17A4, SPIRE1, TARDBP, ABCC3, GOLPH3L, COL18A1, ADGRA3, PHC1, ZDHHC19, YIPF1, NAALAD2, TPM2, GEN1, MPC1, RSRC2, KLHDC8B, LYRM4, HMGXB4, MYH14, PEX2, DPYSL3, NUP62, AKR7A3, HADH, TMEM106B, ADCY6, PSMB6, UBE2L3, RTL5, ATXN10, GSAP, KCNQ1, CACNA2D3, PTPRB, TMEM62, ROBO2, CATSPERB, CHST3, ARFIP1, UFD1, CD33, MICU3, SRM, GPC6, DUSP14, PDGFC, ACSS3, GPD1L, MAT2A, NONO, LYZ, ARFGEF3, PARN, AKAP1, MTIF3, RAPGEFL1, NINJ1, AP5M1, EXOC2, ATP10D, TCEA2, BCL11A, ACTR1A, SACS, HMGCS2, SDHAF2, CHRM1, POF1B, RRP7A, ZNF524, TYMS, STXBP3, C4BPA, BLOC1S4, ISYNA1, GALNT11, SNRNP40, GTF2IRD2, RPA4, LIPG, PACRGL, PLEKHA6, DUSP16, FBXO33, ZNF530, ALDH3A2, CDK8, IGF2BP1, HMGA2, LSM5, REL, CAMKMT, EIF2B4, SLC10A7, PIP4K2B, PMP22, ADPRS, U2AF1, GINS4, MGST2, PEX1, PLA2R1, THAP5, ARL14, DENND5A, ZC3H8, SLC27A2, NBL1, ACAP2, MTIF2, HMOX1, RTCB, VCL, S1PR2, SHC1, GPR155, IHH, LRRC20, ZFP36, ELOVL7, FBRSL1, PRMT1, EEF1A2, SART1, SPG11, RFC3, BCO1, PTOV1, IDH3B, MFAP2, ZHX1, TUBB3, UROD, BPGM, TCIRG1, GPRASP1, HSD17B14, GALNT3, RGMA, SOX12, RRP36, TAPBPL, GRK6, KANK2, RBM4B, CEACAM5, PSMD13, RSKR, TXNIP, CCDC146, ATP6V1E1, CERS4, KPTN, LNX2, MRPS7, NCOA2, INHBC, TMEM107, PDK4, EML4, HMGA1, RTP4, PSMD8, TNRC6B, PTPN14, GIP, LRTOMT, XPO4, TUBB4B, SLC25A27, METTL21A, PMPCA, EPB41L5, STIP1, STARD13, TM9SF3, GATA4, SLC4A3, OTUB1, PARP2, DYRK3, PSMB7, METTL1, GMPPA, DGKH, GJB2, HOXC10, DNAJB9, GPR150, MAN2A1, ZMYM2, IL17D, PNMA6A, HECA, SLCO4A1, MYO6, PCSK9, ALG8, PRTFDC1, TLCD5, NT5DC1, NTMT1, HR, GRN, ADARB1, MEP1A, CHST6, USB1, TMEM182, AMN1, PPP1R14D, SULT2B1, CASP9, MAP7D1, ANTXR1, TMEM184A, DUS4L, TIAM1, NBEA, APOL2, UGT8, CAMK1, HPDL, PAF1, OCIAD2, TRNAU1AP, KYAT1, COMMD8, LPGAT1, FRMD6, CA13, INPP1, LCORL, MAPKBP1, DAPK2, PTPRH, ITPRIPL1, EVPL, MAN2B1, STAG2, TRIM31, ZCCHC17, PREX1, RNF17, SIRT5, ALDH1A1, ZDHHC20, COPRS, NUMBL, TBC1D19, GFPT2, GCLC, PTK7, SAMM50, SPRR1B, ADAT3, RPS6KA3, SMG8, STMN1, CEBPD, SLC22A3, FOLR3, RIPOR2, ARAP2, PSG5, TOP3A, MDFIC, MTX1, CCDC68, LNPEP, GPAM, BABAM1, USPL1, PINK1, KRTAP1-1, CFAP46, TXLNG, DLGAP5, CYP2B6, KMT2B, ICE2, RIPOR1, SIRAL1, SPSB4, CDK5, KLF5, ARRDC4, CBX1, RPA1, GPS1, SLC6A20, NPNT, SIX4, H2BC17, S100P, SLC66A1, KLF3, SWAP70, EIF2AK3, MKLN1, TMEM154, DRG2, DPP3, DCP1A, MYBL1, AFAP1L1, KLHL22, GAP43, FBXW7, MRPS28, GNG7, WRAP53, CCZ1B, BRD3OS, RAC2, RBM20, SH3GL1, SPATA6L, IFT88, XRCC1, PDXDC1, AKR1D1, VAPA, LDB1, B3GAT3, RBL2, ARIH1, HDDC3, DLD, MUC13, ARHGAP23, AMPD2, RAB10, BCL2L14, COL28A1, MACF1, RDH13, NSFL1C, NUBPL, AKR1B1, GAL3ST1, WNK4, SMO, MIS18BP1, ZSWIM8, IFT22, EFTUD2, DBF4, BRCA2, CYP3A5, CREB3, EIF1AX, SNRPA, GLRX5, HGD, AKR1C3, NHSL1, VEGFA, LPCAT4, CEP78, RAB31, TPK1, PARD6B, KXD1, TBC1D8B, DNAJC2, ETFA, FOXN2, VLDLR, PSMC4, USP22, ZNF57, UPK3A, SLC22A17, LMO2, H3C6, PAN3, AGR3, EIF3F, EVI5L, WDR20, ZFP36L2, TMEM218, AUTS2, AOAH, RAB3IP, NOSTRIN, PKDCC, LGR4, PITX2, RPTN, PLAAT2, KLF4, GPX4, NMT1, ZNF618, CSNK2B, CALD1, ICA1, SCYL1, MTTP, TPM4, DYNC2H1, QRICH1, SNN, PSMA1, AP1AR, NHERF4, PTK6, CLEC11A, NDUFB10, POLR1F, MCM5, SH3BP5L, SUN3, CCNB1, SLC1A4, UBN2, MME, FLII, DEK, GLDC, POFUT4, GATA3, DGKE, TSPAN12, TACC3, ZNF599, PIH1D1, GABARAPL2, TPGS2, CTDNEP1, BCAT1, SH3YL1, HPR, PLD1, PNPLA6, SLC1A6, ADAMTS18, TPST1, NXF1, TRIM2, RASSF8, RINT1, SNX11, MAP3K3, PPP1R13B, EXPH5, ARMCX5, EXOC7, HNF4A, A1CF, NEK7, CYP4F12, GPA33, ZKSCAN1, APOBEC3F, PLEKHF2, TOM1, SRSF4, PKIG, HIBADH, COA4, ARHGAP32, HEXIM1, MYADM, LFNG, AKAP9, FCSK, TENT5D, CCDC25, PRRG4, MKX, NPEPL1, FAR1, KIF16B, INCENP, LIPH, MAL2, TSPAN5, ITPRIP, NR2F6, TBXA2R, PLXNB3, ALDH9A1, ACSS1, MT1M, BNIPL, LNPK, ZNF134, ANKRD36C, MAGEL2, BLZF1, AFP, YIPF4, TMEM160, PIK3CD, STX18, ARMCX6, PRAME, NME7, SFXN1, TMEM170A, MXRA7, SDR16C5, WSCD1, EHD1, GALK2, TST, WASF3, CLCN2, AMN, PAQR5, SGK2, MAMLD1, AFTPH, SUFU, PRR3, NASP, MYO1D, PPP1CA, DEGS2, CCDC86, TRABD2A, NUF2, VPS16, ANKRD29, SOX5, ST6GALNAC6, PTPRM, SLC9C2, CSRP2, LCN2, SCLT1, RRAGD, AIMP1, ZDHHC14, TTF2, HES1, DLGAP1, TMEM256, SNAPC1, CCT6B, SAGE1, MYB, GSTO1, ULBP1, CCDC80, ZNF649, ITGA5, ERVMER34-1, TSEN2, PLEKHO1, LGALS4, ZNF512, ZNF623, HSD17B11, PPP4R1, MCC, SMG6, NAT14, SEL1L, GPC1, KMT2E, NCAPH2, CRISPLD1, JUNB, TRIM4, CHMP2B, EDEM3, PER2, RAPGEF5, E2F5, KYAT3, ARSL, CBLL1, PTER, POLR2A, NLRP11, MEGF6, PHF13, CYP2R1, TASOR, IRX4, SPINK1, DNMT3B, PPP1R12A, FOXL2, TOR2A, AGPAT4, PCDHB13, STX8, PCK1, USP53, COL4A5, APOE, FKBP1B, SPATS2, KDM1A, SLC26A3, CLIP3, CCDC112, GABARAP, GGCT, PYROXD1, XPR1, KIF13B, STEAP4, QSER1, ZNF140, TSPAN4, SLC43A3, CDKN1B, DHRS12, ARK2C, LIFR, MRFAP1, RASGEF1A, CCHCR1, MYO1A, PGS1, CUTA, CEP19, TSPAN1, KCNJ14, SLC12A9, BCL2L15, ATP1B1, SGPP2, HYAL2, PRMT3, PSMC3, SRRD, PRMT2, NOP10, ZNF207, MBOAT1, LGALS1, SDK2, NME4, GAREM1, PPP2R2D, FCGR3B, GPSM2, MEX3A, MTMR11, MAP3K6, TMC5, IP6K3, ERI2, ELMO3, LSM2, CAPZA2, XRCC5, ARHGEF10L, TES, ECD, ZFAND6, GTPBP10, DPP4, ARAP1, CERS5, PAX2, VSIG10, FKBP1A, ATP2A3, POMGNT2, ATP8B1, VPS25, SLC25A40, CMTM3, TBC1D12, TUBA4A, ARMC9, BTBD2, OXNAD1, YBEY, MAOA, ADD1, PAQR8, SCARF1, IFRD1, ITGB6, TM4SF18, ACP2, PPIL1, KAT5, SNAP47, ZRANB1, ARMC10, ZBTB7B, MIMS1, P4HTM, XRCC6, ALDH3A1, ACTL6A, AP2A2, WHRN, HSDL1, MFSD6, WBP2, EIF3I, IL1A, ATIC, ERAP2, CAMK4, ALG5, POLR2J2, FAM89B, CD2AP, PARD6G, WWTR1, SNX18, TRPC1, COX19, DENND11, EXTL2, MCRIP2, KLHL28, KRT10, BAG1, PLCG1, LACTB2, NIPAL2, PARP4, MTMR9, DNAJC8, MED14, ETS1, GOLGA1, ZNF175, ME3, TMEM38B, TMEM192, AHR, SEC14L1, KCNH8, FA2H, PNMA1, AKAP12, KIAA1755, ANXA13, POLR2E, GLCCI1, RASSF4, ATP5MC2, PPM1F, PNKP, CTPS1, IL20RA, INF2, CDC50B, SHPK, RASSF2, TENT5B, BCAR1, FLVCR1, ERCC1, SEC13, PRELID3B, ITPA, KHDRBS1, APOBEC3C, DNAJA1, HPCAL1, HSD17B8, TRMT112, SERPINE1, RIC3, INPP5F, TRIM46, ZBTB47, MCTP2, TMEM45B, YIF1B, PPA2, CCND2, POU5F1B, PER3, ASB13, NFATC2, SPTSSB, CD160, DHX15, HOXD1, PRUNE2, EBAG9, RNF6, MED31, SLC9A2, CEBPG, PIK3AP1, EHBP1L1, TMEM184B, NT5C3A, CCDC122, NUP58, CXCL2, COPS7B, DEPTOR, CRYM, TTC5, SLFN11, LMBRD2, LARP6, PDE10A, DDC, ZNF697, UBFD1, TMEM132A, OCEL1, UFM1, SLC19A2, TSPAN7, LRRC31, MID1, TRIM69, MAP4K3, ST3GAL6, MCM9, CEACAM6, HEPH, ZNF823, ELMOD1, CLDN7, CUEDC1, RAB1B, APLF, NSUN6, ZFAND1, TARBP2, GRB2

Column: 41467_2022_32198_MOESM7_ESM.xlsx-Suppl_Data_5-Unnamed_7
Caption: peritoneal lesions in vivo, and cell lines that are not (Fig. 2c, Supplementary Data **5**)  Supplementary Data 5
Genes (1396): COMMD9, TMED6, ENO1, COL6A1, XYLT2, POLA2, HLA-DPA1, ACR, ORAI2, SLC22A3, JMJD6, HNF4G, METTL6, KRT34, HMGA2, INPP5A, GFPT2, ZUP1, ITPRIP, MPP4, PTPN3, NLRP1, CSRP2, CDC42BPA, PADI1, RAPGEF6, GK5, NMT1, GPD1L, ZHX1, USP3, SYCP3, HNF4A, ZNF329, MPHOSPH8, MYL9, TM9SF1, HIPK3, LYPD8, DNAJA1, EVC, PRUNE1, OMA1, QRICH1, CCAR2, ALDH8A1, GLB1L2, BCL2L11, ZNF484, KCTD10, TLCD2, PKDCC, SCPEP1, MOB3A, CIBAR1, LSM2, RFLNB, MUC20, CFTR, SLC45A2, PLEKHF1, DOCK11, BNIP3, ARHGEF10L, POF1B, IL20RA, CYP4F3, NT5C3A, YIPF1, FAM162B, CCDC88C, SMURF2, KCNE3, CYBB, PCDHB16, TMEM170A, ARHGAP26, COPRS, AREL1, GPR150, PFAS, DSC2, GJB2, NCAPH2, LURAP1L, RAD51C, OFD1, PJA1, ALKAL2, WDR46, APOL2, UROD, CRELD2, PI4K2A, DPCD, TUBB, ACP2, TTC9C, FRAT1, CHMP7, HECW2, NTMT1, FRMD6, TMEM107, ERI1, ZNF12, KRCC1, POLDIP3, EFNB1, HOXA11, BRAP, SLC15A1, GABBR2, IBTK, ZNF682, ZNF35, FGFR1, FRRS1, SRRD, XBP1, KIF16B, PLEKHA6, MAP3K3, BCL2L15, TMEM125, CDK2AP2, FBLN5, CEACAM1, SCYL2, NPLOC4, COL4A5, SLC9A2, ARHGEF39, MYO15A, ATPAF1, KXD1, INHBA, CDC42SE2, LONRF3, RNF44, AMD1, PIPOX, PLXNB3, CEP250, SIX4, USB1, PLEKHO1, EPHA10, RBM27, CD24, GPS2, STXBP3, PCDHB5, GATA3, IGFBP1, PSMD8, FAM135A, ACAP2, HNF1A, ZC3H8, PCDH7, ZMYM2, CFAP46, ACTR1A, N4BP2L2, PIP4K2A, HES1, S100A13, EXT2, TMEM45B, DSG4, PLEKHG1, CCZ1B, GET3, PKIA, CEP83, BICD2, MAPKAP1, NRG1, ZNF579, TFPT, CKMT2, COL18A1, NR2F2, POLR2E, LRRC57, ITGA3, ENTPD5, SPARC, ETV7, NEK8, PLPP4, H2AC15, CD109, EVI2B, ERI3, ARID4A, TPM4, CYP17A1, ZNF599, PWWP2A, TSPAN2, TBC1D20, PAPPA, COL12A1, NCOA2, ZBTB11, DNAJC2, PLCH1, TRAPPC9, SV2C, AAK1, SAMD5, KLHDC8B, POLR2L, PACRGL, LY6K, GLIS1, PEX1, BRCA2, ARMC9, C2CD5, CCR1, GNG11, WRAP53, UBTD1, SERPINB2, SHISA2, POU5F1B, TRAM2, RAD50, COPG2, SPRR1B, PARP2, CHST2, MORN2, CPEB3, MCTP2, SLC43A3, HOXA10, GTF2H3, AMACR, AMIGO1, NF2, MEP1A, ARHGAP11B, PLIN3, GRTP1, PPP4R1, GINS4, PIP5K1B, NRARP, ACSM3, ACVR2A, ENPP4, ULBP1, ARAP1, NCR3LG1, PPP1R18, TAS1R1, MSANTD3, TMEM200B, GPA33, MLXIP, PARD6G, OR3A3, TRAPPC1, TRMT10B, CERS5, PLOD1, PTPRO, RTN3, LDB1, CERS6, ETNK2, XRCC1, BRI3BP, SHC1, SLC23A2, KCTD21, MID1, SYNDIG1, SCYL3, TRMT13, TPGS2, LIPH, ZNF175, HINT3, NHSL1, NFAM1, TTC39B, PPP2R1A, ABCC3, ATP10D, MDFIC, KIF21A, ADAD1, NOXA1, PSMB5, ANKLE1, CD33, CILK1, RNF43, PATJ, SP110, PHKA1, CDC40, CAMLG, SGK2, NADK2, AP1M1, TSEN2, ERCC1, APOBEC3F, SLC26A3, GIT2, TRIM55, PTER, SCYL1, ZDHHC20, RAB3IP, RASIP1, GSE1, HOXA3, FTSJ3, GSKIP, SNRPB2, MTCL2, FAN1, CNN3, HPGD, LARP6, ANKRD46, STIP1, GTF2IRD2B, SCARA3, ELF1, MYO1D, MIOS, MYO1A, ABRA, TENT5D, BPIFA3, MRPL27, KAT5, MEA1, MAP3K11, SELENON, SLC30A1, PSMB7, SCRN1, F7, GAREM1, TFEB, IREB2, TUBB3, ALG5, DENND5A, PPP1R3E, TSPAN8, GPR22, GLB1L, LINS1, CALD1, N4BP3, EHBP1L1, CHRNB1, NID2, GPSM2, MYCT1, TMEM80, CCDC169, PDSS1, ZNF140, NFKBIE, DNM1L, ARFGEF2, TMT1B, NUDT11, COG3, RBAK, TMEM42, BAD, EIF3J, APOBEC1, COL6A2, MYBL1, LHFPL6, IL2RG, OPTC, CNIH3, RASSF2, SPPL2B, DERL2, DEK, DYNC2H1, ACP5, PDXDC1, PRELID3B, PTK6, TC2N, VLDLR, ABITRAM, DENND2A, ZNF70, GPC1, FLVCR1, MANSC1, FBXW10B, TMEM63C, PTPRS, ZNF202, PIP4K2B, DNAJB4, TPR, ALKBH6, SPC25, SWAP70, UBE2D4, XRN2, SLU7, ZNF789, AOAH, BIRC5, TACC3, TTI2, FHOD1, HYAL2, SPOCK1, COBL, LETM2, MEGF6, EVPL, CEBPG, KANK4, NAGK, NAP1L4, NPNT, DOCK10, DEGS2, PYROXD1, TTC39A, CHRNA9, BCL2L14, FZD2, POM121L2, TTC13, ASB14, TXLNG, WDR83OS, MGAT3, IFT22, DLGAP4, USP53, PLAG1, MMP3, MAP3K6, MYLK, CNRIP1, ZDHHC19, GRHL2, SDR16C5, ICE2, HS3ST3A1, P4HTM, VCL, DOP1A, GMPPA, FKBP1A, CHCHD5, H2BC17, LCN2, SLC41A1, SMARCA1, COL8A1, DAXX, RC3H2, GLI3, RANBP3, PACSIN3, SH3BGRL2, HGD, CYP3A5, RAB11FIP1, SAP30BP, AP5M1, ZNF649, PDIK1L, PRKACB, ELMOD1, MYH14, PAX3, CCT6B, BRCC3, RBX1, SMIM22, TBC1D12, LNPEP, PCDHB11, CTRC, FMO5, SNN, GFM1, ISM2, RGS3, DHPS, FKBP5, PFN1, IFT172, DRG2, SIRPA, USH1C, PIMREG, UFD1, TWF2, MAP3K9, NAT14, NIPAL2, SLPI, LRPPRC, SNX13, AKAP12, GNAI2, MRPL49, NLRP11, LEFTY1, ANO9, LAMTOR1, FAM89B, DHX30, SNRPC, DPY19L1, CSPG4, CFAP99, ZFPM2, ZNF862, OPLAH, SUFU, LVRN, SH3YL1, ZMYM5, TBC1D1, AP2S1, DDX59, CEACAM5, GPRASP1, YBX2, MEN1, MYL6, KCNQ1, EIF2B4, MT1F, KRT25, ZNF57, IL31RA, CEP350, TSPAN5, NSFL1C, CDK5, KCNIP3, SNAI2, HOXD1, CAV1, PLEKHH1, ALDH3A1, BICDL2, KLHL21, AGTRAP, BCL11A, NRIP3, CALHM1, LMTK2, SLC7A1, PLEKHS1, PSMD13, PTP4A3, SPART, MED31, RYR3, SLC35F3, SDHAF2, SEMA4F, TRIM2, SLC2A6, TTC17, TAF8, OCLN, VAPA, E2F5, RPIA, ERC1, ATP6V1B2, DUSP16, GBE1, TASOR, ATP9B, SMIM10, OVOL1, FPR1, VPS25, LZTS1, RPTN, TMEM138, CCL2, TMEM87A, RASSF4, RDH5, TUBB4B, ZNF823, ZNF782, CAPN15, ISCA2, PRPF38B, TTC32, VPS16, SSX1, PSMC4, ZNF570, CDC50B, SUMO4, KRTAP1-5, C4BPA, RAPGEFL1, SIKE1, ERN1, CCDC137, CDK2, VPS18, AFTPH, RSBN1L, H2AJ, SLC40A1, RALGAPA1, CAV2, FZD5, HCN3, MTIF2, EHMT2, MKLN1, OTUB1, GGACT, PPFIBP2, SPIRE2, DTWD2, HLA-DPB1, IGFBP6, NINJ1, TRMT112, ATP8A1, RPS6KL1, B9D2, RNASEH2A, DSEL, FDX2, PAX2, SPDYE2, PHLDA3, TRPM7, GPS1, SLC27A3, ZNF852, PPP1R13B, NPHP1, TMED5, SNX18, CYP39A1, HNRNPK, LGMN, ABHD18, HOMEZ, SREBF1, BEND2, KCNQ5, MYL6B, S100A9, XPO4, CCDC15, XRCC6, ETS1, PRMT1, INPP5F, KRT31, ZNF469, METTL23, LRRC31, BCAS4, MMP2, PARP12, LPCAT4, ZNRD2, RDH13, PTBP3, TMEM154, KIAA1958, SLC26A6, SRPX, FASTKD1, RAB3GAP2, C1R, ADGRF4, PANK1, A1CF, RRAGD, DGKE, GLS2, PTPN4, ZNF205, METTL25B, ZNF33A, DAPK2, XRCC5, IL12RB2, LACTB2, CDK8, EIF3I, CLDN18, SMARCAL1, SLC3A1, GOLM2, WBP2, HGS, UBN2, HOXA2, SPAG5, LGALS1, SYDE2, TRABD2A, DPP7, METTL1, NSUN6, HEG1, MSN, MRPS35, ATAD2B, SGTA, FBRSL1, RAB8B, IL11, IRX4, MRC2, TYW1, SLC17A4, SIRAL1, CCDC152, SEMA7A, GOLGA1, MCM5, RBFOX2, ENOSF1, RNF26, BABAM1, NARF, ZFP30, RNPC3, AGMAT, EML4, LGR5, GADD45GIP1, ARL14, CAMKMT, FCSK, DKK4, GLYR1, DHRS12, ALDH2, WNT8A, IGSF5, PMP22, YIF1B, NEBL, STXBP2, JUNB, NAP1L3, LOC728392, DENND11, GJC1, GTSE1, AFDN, STEAP4, MUCL1, NFIC, XK, DYRK3, ACSL5, RORB, SFXN3, EHD1, EPC2, DMAC2, PRRG2, RPP30, ZC3H14, SLC35A3, RTL5, CEBPD, SLC14A1, ACOT9, SIRT5, PFKFB4, CHST3, CXCL16, STK36, AK5, ANXA4, GIMAP4, SLTM, GOSR2, ANGEL1, INHBC, LYRM4, NAA16, POPDC3, ACO1, LYRM7, SYDE1, TAX1BP1, WASF3, TRIM66, TRIM52, LRFN5, PIK3CD, RBM41, TSPAN12, PLEKHG4B, ATP6V1C2, JARID2, C3, FRK, LRP5, LARS1, SLIT1, ZNF829, CAMSAP3, AMN, YBEY, PLEKHF2, AMDHD1, TMEM62, ATP6V1E1, ZBED3, PPP1CA, ZP4, SPINK1, TPD52, MEST, SNX11, POLR3H, SH2D2A, UBE2E3, ZBTB33, MIF4GD, TNIP2, MAD1L1, PSMB3, DNAJC21, DGKH, DPP4, CLPX, CREM, ZBTB35, ZMAT5, DNASE1L2, SETDB1, TCTN3, SLC10A7, TTC7B, STK32B, PREX1, ARHGAP32, TMSB15B, HRAS, RHOG, SOCS3, KLHDC7B, PPTC7, BRD3OS, KBTBD11, COQ8A, JAG2, CCL4, PAF1, STAT2, WHRN, LMF2, LMBRD2, ARMCX6, MIS18BP1, STARD3, TSPAN14, IDNK, BIN3, GREB1, MT1E, FOXP4, SERPINB7, POLR2A, HMGCS2, RPH3AL, TMEM132A, STEAP1B, MLH3, RAB39A, RNF4, AKR7A3, USP38, JPH1, SERPINE1, FIBP, MXRA7, ALDH3B2, PPP1R14B, CNOT9, STRADA, CUEDC1, CHMP4C, PDLIM7, SEC13, HPCAL1, EPB41L4B, RMDN1, AP1M2, ZBED5, TYMS, STC1, RGS22, POP4, SYT1, NOSTRIN, CD164, ARHGAP22, UQCR10, KRT33A, GIP, LRPAP1, NEXN, OTULIN, BCAT1, UBE2L3, MRPL43, TST, UGT8, DEFB126, PRAG1, PIGG, MCC, PPP2R2D, ZFAND1, MRPL40, SAMM50, SHROOM1, EVI5L, CEACAM6, NBEA, ZNF365, DCBLD2, KLF4, MGAT4D, CDKN1B, DYRK2, PUS7, ESM1, CLMN, MAPRE3, EPB41L5, ACOT11, CTDNEP1, RBFA, AKAP9, ASS1, RSRC2, VAT1L, LEPROTL1, TMEM109, PHTF2, MFAP2, PRTFDC1, MAP4K4, TSPAN15, PHOSPHO2, SLAMF6, RBBP8NL, PANK2, SOX11, DPYSL3, KATNAL1, STAG2, ANKS4B, NDST3, PSMD9, PTX3, RRP36, CCHCR1, CPM, MAL2, MS4A1, RAC2, AGR2, TRIM15, ARL3, CRTC1, MT2A, EHD2, KPNA2, DDR2, RPP38, CHODL, PPP3CB, LEAP2, PTCHD4, PLS1, SPAST, HEBP2, GATB, ANTXR1, RIPOR2, ST8SIA2, KIF20A, FRAT2, FOLR3, ALPK2, MRPS7, LPAR1, CAMK1, SART1, FEN1, ZNF875, KRIT1, EIF3C, AQR, TMEM11, FABP1, PNKP, TMEM218, MST1R, PRPF40A, VCPIP1, ZNF524, HSDL1, LRFN1, GABARAP, ZNF429, TNN, FOXL2, PARD6B, SLFN11, MED19, TOR1A, DSG2, P2RX1, THAP8, CASP1, EPRS1, ISG20, PPM1F, ARFGEF3, TRPV2, COL1A1, AIFM3, PROSER1, SLC12A2, ECI2, PAN3, LRRC66, FAAP24, PHF3, FILIP1L, MCRIP2, ZKSCAN3, UBE2M, TCF21, PGS1, ZSCAN29, USP45, MRFAP1L1, MAN2A2, ZNRF2, CHMP6, DYNLT2, SULT2B1, PPP2R5D, ADD1, MELTF, CDC37, NAPEPLD, CHD1, ILF2, ZNF697, BPGM, PTPRM, ILK, DDC, CAVIN3, ZW10, KDM7A, CREB3, PRR15L, TMEM14C, SLC71A1, FDXACB1, MED15, FBN1, FXYD6, GCNT2, TAF4B, MRPL14, USP8, AURKB, KIRREL1, FLOT1, TM6SF1, ACY3, SLC27A2, MAGI3, BTBD2, ADORA2B, GLIS3, ATE1, HPDL, PSMC5, BDKRB1, PCDH1, CGN, EYS, CC2D2A, ZNF770, CDCA4, INF2, EBAG9, HTRA2, CYB5R3, GSAP, CTSD, PEF1, ADA, CDH17, RASSF8, GATAD1, TMPRSS4, PSMB6, PIH1D1, BMP1, GDPD3, CLDN7, REV3L, GATA4, ANAPC11, PEX11G, USF3, IRF6, USPL1, SARDH, PDGFC, BANP, ABCB10, H2BC11, VILL, MCRIP1, SLC25A37, CSF1, ZBTB7B, H2BC21, KANK2, PANX1, SNAPIN, FOXF2, SMG8, NDRG4, ZNF280D, PHYKPL, CRYL1, CD2AP, STK26, ANKHD1, ALDH1A1, ABI3BP, AKR1B1, COL13A1, AQP1, AIMP1, GPX8, CLDN15, MTIF3, ZDHHC11, PHF23, GPR160, TRIM10, HSD17B4, MAP7D1, ATOSA, HECA, KCNK5, PCSK9, APOBEC3C, KLHL22, GGCT, AXL, HIF1A, LRRC10B, RAB3D, ZCCHC17, ECPAS, IL1R1, PPP2R5A, PRMT3, BICRAL, C5, LBH, IL17D, ALDH3A2, IL1A, SRGN, KLF5, ZNF134, ICAM1, PLA2R1, ELMO3, DCPS, CASP8AP2, ITGA5, ZNF569, FGD4, PLAGL1, MIA2, RBPJ, KCNJ14, MCM9, TENT5B, BANF1, GALC, CYBRD1, MT1X, SERPINH1, GEMIN6, COX19, TSPAN4, NUP62CL, KLF13, AFAP1L1, MRGPRF, FADD, ASH1L, ANGPTL6, ETFA, ARRB1, PXDN, OAZ2, RAB13, CDX2, MMP12, GCLC, NFATC2, CD160, ELL3, BICDL1, SH3BP5L, PDCD2, RFC3, VCAN, ARAP2, MT1HL1, VIPR1, PABPN1, MPZL3, RHOC, DECR2, GSDME, KRTAP1-1, CHST7, SUGCT, USP22, RNF7, KRT10, ZNF92, COPS7B, SLC1A4, PTOV1, CCNB1, SCAPER, ARHGEF16, UQCRC2, DIABLO, PPP1R27, PLEKHG6, C1QTNF2, LMNTD2, KMT5C, NUP58, RAB1B, MGAM, CACNA2D3, TFIP11, TRIP12, PSG5, WDR1, ZNF613, PRMT2, L3HYPDH, TDRP, P4HB, PHF14, USP42, GMCL1, SPG11, TTLL7, GPX4, HIC1, FOXRED2, CLK4, CAP2, STMN1, AS3MT, TK1, SNAP47, SPATS2, ZNF277, TOM1L1, SLC27A1, ANAPC15, CHD1L, BUD23, MAN2A1, DRAP1, GDF10, LOXL2, GAP43, COL17A1, EVA1A, UTP14A, NOL12, WWTR1, ZNF654, EMP3, CYSTM1, COA4, PIGX, GSTO1, VSIG10, PLEKHG4, RFTN1, CYP4F2, MAN2B1, BCL2L1, UPK3A, SPP1, STX8, TIMP2, RNF6, DDA1, FBXO7, TBC1D19, KTN1, CD58, LIPG, PSMC3, CHST11, EED, LRTOMT, FUT4, SYNE1, PPP1R1B, PGBD1, SFXN1, YLPM1, LNX2, SOWAHA, CA3, NPEPL1, URB1, ELF3, ATP6V0A2, IFNGR1, CNP, SPRY1, CHRM3, MT1M, DUSP14, POLR3E, PCDHB13, TMEM256, ANKRD40CL, THSD4, CCDC107, CASZ1, LIFR, MT1H, ANKRD36B, SYNGR1, BNIP1, RNASET2, PTN, ARIH1, FOXN2, PLXNA4, PLCG1, S100P, SLC30A3
